Paper: PMC12008434
Gene lists read by software from the paper's tables and supplementary files (Rummagene). Names were converted to human gene symbols, whatever the organism studied; row order is not kept.

Column: AME2-8-662.nxml-TABLE_1-Target
Genes (30): ADAMTS1, AGAP1, CEP250, DDX55, DUSP19, G3BP1, GAS6, GCNT4, HMGA1, HNRNPUL1, KANSL1, KLF2, LAMP1, MAT2A, MBL2, NFAT5, PDGFRA, PGF, PLS3, PSMB8, RAN, RFT1, RPRD2, S1PR2, SOD2, TCTN2, TRAF3IP2, TRIB1, TYRO3, XIAP

Column: AME2-8-662.nxml-TABLE_1-Target_1
Genes (28): ADAMTS4, ADIPOQ, BMP3, COL5A1, CSNK1D, DHODH, EIF1AD, FOSL2, FTO, FURIN, GNAI3, HAUS3, HAVCR2, IGF1, IRAK3, ITGB3, MATN3, MDM2, MYH11, NCOR2, PGPEP1, SLC16A4, TMEM91, TNFRSF13C, TRAPPC2, TRAPPC2B, TSKU, ZCCHC8

Column: AME2-8-662.nxml-TABLE_1-Target_2
Genes (29): AHR, ALDOA, ARRB2, ATF6, BCL2L1, C3, CAPZB, CCL22, CD3D, CDKN1A, CLEC7A, CRTAP, F2RL2, FOXP4, GCFC2, GGCX, GNPTG, HEXA, MAZ, MBD6, MICB, PFKFB3, PLCE1, SLC11A2, SMAD9, SOX6, TMEM167A, YWHAZ, YY1
